Source: Rummagene, which extracts columns of genes from supplementary tables. Genes are given as human symbols even where the study used another organism, and not in the table's order.

Genes (6): EGLN1, P4HTM, PWWP2B, JAG1, EGLN3, SET
Column: 12864_2022_Article_9071.pdf-3-PHD1

Paper: PMC9783842
